Paper: PMC9235235
Source: Rummagene, which extracts columns of genes from supplementary tables. Genes are given as human symbols even where the study used another organism, and not in the table's order.

Column: 12916_2022_Article_2411.nxml--Gene
Caption: Fig. 2. C9orf72 was the most frequently investigated regimen with 40 comparisons (Additional file **1**)  The characteristics of genes included in network meta-analysisATXN2C9orf72SOD1FUSTARDBPTBK1NEK1UBQLN2CCNF
Genes (9): ATXN2, C9orf72, CCNF, FUS, NEK1, SOD1, TARDBP, TBK1, UBQLN2
